Source: Rummagene, which extracts columns of genes from supplementary tables. Genes are given as human symbols even where the study used another organism, and not in the table's order.

Genes (18): ARAP3 BCORL1 DIS3 DNMT3A FAT1 MDM4 MET MLH1 MYH11 NPAT POLB RELB SERPINB4 SPTA1 SRGAP1 SYNE1 TET3 TRIO
Column: fphar-16-1659463.nxml-TABLE_1-Gene_name

Genes (11): ARID1A EPHA2 FLT1 HGF NCOR1 NF1 PALB2 PMS1 STAG2 TERT TP53
Column: fphar-16-1659463.nxml-TABLE_2-Gene_name

Paper: PMC12627064
